Paper: PMC5826964
Gene lists read by software from the paper's tables and supplementary files (Rummagene). Names were converted to human gene symbols, whatever the organism studied; row order is not kept.

Column: fphar-09-00071.nxml--Unnamed_0
Caption: Table **3**  Analytes evaluated with the Luminex assayIL-1AIL-1BIL-2IL-3IL-5IL-6IL-7IL-8IL-9IL-12p70IL-15IL-17AINFα2INFγ
Genes (9): CCL2 CD200 CD68 IL10 IL6 MSR1 TGM2 TLR2 TLR4

Column: fphar-09-00071.nxml--M1-associated
Caption: Table **3**  Analytes evaluated with the Luminex assayIL-1AIL-1BIL-2IL-3IL-5IL-6IL-7IL-8IL-9IL-12p70IL-15IL-17AINFα2INFγ
Genes (9): IL15 IL17A IL1A IL2 IL3 IL5 IL6 IL7 IL9
